Paper: PMC11321639
Gene lists read by software from the paper's tables and supplementary files (Rummagene). Names were converted to human gene symbols, whatever the organism studied; row order is not kept.

Column: ADVS-11-2308243-s001.xlsx-S6-Table_S6_The_IFS_CvN_low-sig_signature
Genes (1343): HSPA1B TTC36 ACHE PLA2G12B CYP1A2 FHIP1A MYB TTC24 THRA CHST6 TFPI HIPK4 SIGLEC12 CDR2 TEC XAB2 ZNF175 TTLL6 ALOX5 DNAJC22 CAV3 SHLD1 TUBA1A MEX3A PTCD3 MRPS33 ELOA LMBR1 HOOK2 SSU72 SLC17A1 SH3BP4 SLC25A45 RASGEF1A EHMT2 VASN PSG9 SCYL1 ZER1 PTGIS LYL1 POLDIP2 C11orf71 TAOK1 CRY2 NECAP2 WIF1 CILP2 SLTM IL17C BRD3 MFSD6 TUT4 HLX SLC39A12 BIK IGSF5 CREBL2 HOXC11 TMEM97 C9orf152 CHRNE GRIN3B KLK3 SGSM3 SALL4 CNN2 ING4 ACVR2B POLR3E COL10A1 NTAN1 DLL1 TNS3 SLC22A23 NCKAP5 NR1H2 ZC3H18 DMAC2 TRMT1 MIB2 ACSM1 RHBG KLK2 MTA1 SPAG7 RLN3 ATP6V1D PODNL1 GCA HERPUD1 CYBA PMS2 PPP1R13B BRAF NHLRC1 ABCA7 NDUFS7 MPI NOP2 TRAPPC5 SLC12A3 ERI2 SDC2 SOD2 HOXA11 C1QL4 MCM9 RNF14 TRIM56 ST6GALNAC5 ARG1 BRD7 TMEM170A DGCR6L SLC38A10 BMPR1A RAPGEF3 ZNF396 PRSS48 KLHL26 LRP4 ANLN TMEM70 DEF6 PRR5-ARHGAP8 L1TD1 SP6 CDT1 PCK2 B3GALT5 NUP88 GIP MEIS1 TRMT2A CCDC144A PDXDC1 GM2A DEFB124 MNX1 HS6ST1 ZNF318 AGL FOSB VHLL BGLAP TEDC1 PEX16 CBX6 WHR1 B4GALNT4 SCRN2 SRPRA FBXO46 NSD3 CCDC157 SCNN1B FRY RIN2 STK3 LRP11 AKR1C3 PFN1 LRRC59 FPR2 C1QBP SPOUT1 RPS6KA1 PKD2 SACK1G DHX33 SEMA4D KIFC3 NAPA PPP2R2C MATCAP2 CSK DLX3 RNF166 FOXC2 TBC1D10A CD72 MMP23B MRPL51 MADCAM1 SSTR1 DHDDS IFITM1 MRI1 HSPA1A RBM33 TULP1 HMGN2 PRR15L APOBEC3B MTRES1 ERCC1 PSME1 SLC17A3 SLC35C1 TEX14 CCT3 UNC13D WIZ B4GALT6 DHX30 DCTN6 RNPEP PNLDC1 RECQL5 MIS12 MYO5B SPMIP8 WNT3A RBM7 GNGT2 TROAP SS18L1 HM13 DCPS BARX2 MYO18A SLC17A2 GSTA4 RGMB MPHOSPH10 MAN2B2 IGSF6 RERE AKR1C2 SPIB DUSP16 LIN28A OPN4 DIDO1 CRIP2 ABCC10 TIRAP FABP9 MAPKAP1 NECTIN3 GDF7 ACSM2B ZDHHC21 RASSF3 ZBTB1 ACSM5 DNAJA3 RFC1 GADD45G PNPLA6 STK11 NDUFB3 CD226 H2BC1 CHD5 CDC42BPA PSMC4 ARGLU1 FARSA LITAF NT5C1A KATNB1 ULK3 CEP70 SCAMP2 ACRBP SAMD8 ZNF385B NEK9 SLC8A1 SLC71A2 GABRA2 FRMD8 MB SIGLEC11 DERL2 RIMBP3C BCAN CHIC2 NAPSA FAM89B NNMT FRG2C OTUB2 SEMA3A COIL PDGFC DAZAP1 MINDY2 OR6B2 SEC24A CUL9 ITGB5 INSM1 RTBDN NR1D1 STK40 COMP HAPLN2 PLEKHM1 DLX4 B4GALNT2 ZNF12 GALNS TXNL1 ZNF516 RPLP1 TIMP4 CLXN AKR1E2 OXCT1 PRPH RRN3 SKIC2 CIITA CBARP HOXA3 TPM2 MRPS15 RGS1 RIMOC1 IFT54 SBNO2 ISG20L2 H3-3B P4HA2 TNIP1 MRPL10 POLR2E UBE2Z NIPSNAP1 DEFB118 NUP188 EXOG LTBP4 EME1 NADK PPARD DDX24 DRGX PTAR1 LCOR UGT2B15 RPP25 GALNT1 HIC2 RTL6 GDA LPAR5 ZNF384 HIF1AN HOXA9 KLB NDUFA13 CAMTA2 C2 CLEC11A MRPL27 PCSK2 LTBP1 GAMT HRAS PABPC4 CYP21A2 ZNF169 GALE TAF4 LSM2 MAP3K11 CD247 DEFB4A HOXA5 ANO9 PPARG UBQLN4 INPP1 NAXE IFI27L1 NACC1 DGCR8 FBL AXIN2 RNF167 ZNF473 KYAT1 PLEKHH1 CRTC1 NEUROD4 NLRC5 WIPF2 CSGALNACT2 PCDH1 TNFAIP2 CCDC69 CC2D1B B3GNT8 TMEM229B ORMDL3 ZDHHC12 PPP1R12A PDLIM4 PSMA7 VAMP1 RETN SEC31B C5orf22 GPR19 PLEKHG3 RAP2A ZNF280A P4HA1 CDK11B SPATA20 IQSEC3 CPLX3 TMEM106C SLC30A4 KLF9 SCMH1 CHD4 HOXC10 TNRC6B ZFP3 MED23 PSMD11 HDGF HEYL TFB2M TIGD5 SNRPB2 ADCY7 DNASE2 FBXW7 GSX2 LGALS9B HOXC8 GSTA5 COL6A2 QRSL1 VARS1 BTD ANKRD53 CFB ASB2 CHGB FAM117B MRPL24 C4A TMEM59L RB1 SDF2L1 GFOD2 C2CD4C GREB1L HES3 NPL APOBEC3A APRT CER1 MEF2D PTN CD1A CCDC116 HSDL2 STON2 COLQ OPA3 SLC13A4 NDUFA10 IGF2BP1 GRAPL IFITM2 PYCR3 MED24 PPM1E CACNA1B GPR153 NUFIP2 CASTOR1 CORO7 SHC3 SNAI2 TCP1 RELN SAR1B PARP16 C19orf53 PPIE USP31 MEIS3 DAB2IP FOXC1 VAV2 ZC3H3 VRK3 NEK6 CLEC4G PPM1N ABCC1 CRABP2 REM1 SACK1F MEF2C NFE2L1 DHRS4L2 METTL9 PRPF38A ID3 VPS13B PTCRA SNAI3 UMOD PDE7B RPL11 IGDCC4 SPTBN5 MYH11 MEX3C ANXA2 LRRC37A TMEM163 HOXA7 RELL2 LSM5 IFFO1 CTDP1 ACSM2A H2AC1 MAS1 APOBEC3F GARIN2 CCDC107 RNF111 RAD18 FGFR1 FCHSD1 SLC25A21 NRN1L SULF2 ASB7 BCKDHA KDM1B LEUTX COL6A1 MSRB3 PGLYRP2 NAA20 PMP2 DIRAS2 COL1A2 DHX9 AKR1C4 LPAR6 ARFGAP3 XTBD1 TAPBPL RTN4IP1 BCL2 VSTM2B DDX19B HEG1 ENTHD1 MRPL19 ZSWIM4 GP1BA LHX4 TUBA1B LRRC8A EXOSC5 UNK IFITM5 TERF2IP RMND1 LIN9 VIM PALS1 SERTAD1 COX5A PDZD2 ADAM10 TMEM161B LGR6 F13A1 GLYATL2 SCPEP1 B4GALT5 GSTA3 TIGD3 PPIL2 GPR37L1 ZNF207 CIMAP1D AVL9 MTIF3 S100P NDUFAF8 SPMAP2 LRRC28 NIF3L1 N4BP3 GSDMA OSBPL7 DHRS4 ATP6V1C2 NPTXR HOXA4 ZNF624 FRRS1 AKAP12 REXO2 HES6 PARP1 CC2D1A EML1 SIGIRR ULBP3 PCNX3 RPL21 LY86 FOS ADAT1 CKAP5 ITSN2 LRRC46 CTU2 RALGPS2 SMAD2 TBC1D9 CHAD DOCK3 IL27RA GPR32 PMF1 TTBK1 ZFYVE21 SPATA21 IFITM3 PRX CORT KITLG COX15 SQOR AFG2B CYP26A1 LRRC37A3 SLC8A2 SLC2A7 PYGL PARD6A OTOR C17orf75 ZNF101 KCNIP3 GOLM1 TTR NCOA1 RGS8 SLITRK1 MUC13 MYO15B FSCB ZNF469 DCPH1 ENDOG SMG5 HOXA13 ICMT CARNMT1 DEFB109B TMEM128 WDR19 NEFH DAND5 HRH3 SF3A1 FBXO9 UBE2W RAET1L ARL4A MYH14 PRKACA FAM149B1 OSTF1 SLC38A11 LMTK1 GIPR INSRR KCNK1 HOXC5 MYH7B C10orf90 ULBP2 VASP PCP2 SGK1 MAPKBP1 TLN2 APOBEC3H KIAA1958 GAPDH FAM117A PAIP2B XYLT1 CARMIL3 CARMIL2 LRRC15 ZNF232 CD177 FITM1 CLEC16A PBX4 ACP4 PNPO TNFAIP1 RSAD1 SAMD1 HOXC12 TRMT6 ST3GAL5 SEPTIN4 YDJC MVD SMC5 PSMD3 NAGK RCBTB2 SSBP3 DCAF11 SIGLEC5 BLVRB COL9A3 TREH BCL9 ASF1B SLC46A1 BACE2 DOLK PWWP2A CLK1 CUTC INCA1 ABI3 ARAP3 SIGLEC14 CYP4F22 DUSP29 VAX1 NTRK2 IFI27L2 CROCC PHYHD1 MUC12 PSG2 CETP NHP2 CNGB1 ECD LARGE2 PALMD SEL1L GLYATL1 SAP30BP ZNF546 NOL10 RTN4R PER2 CSTPP1 ST3GAL4 SLC35E2B KANK4 SERPINE1 MYBPC2 KIAA0232 ACSF2 ZFAND5 HOXA10 FLNB PPFIBP2 FOXF1 BHLHE23 TTC23 EFNA2 EXOSC6 PABPN1L MAST1 SMYD3 KIF1B SPP1 PSG5 GRAP2 ENO3 DIPK2A SLC6A2 FOXL1 MIER2 TAC4 FABP5 ASNSD1 KLK1 IGF2R ZPBP2 ASB1 MCM8 ZNF707 NIN MTHFSD ARL8A KCNK18 CLCN3 CLEC18C FAHD2A CABP7 FKBP5 GADD45GIP1 PSKH1 C21orf91 TEX101 XPOT TEAD3 JAG1 EVI5 CSPG5 LEPROTL1 CDC42BPB SLC22A5 ATP10A ZNF514 LPAR2 GP5 ABT1 PHLDB1 BRME1 FAIM JAKMIP3 EXOC6 DEFB116 RAPGEFL1 POFUT2 C10orf71 RAP1GAP2 B9D2 CRHR1 APBA1 MRFAP1L1 KIF1C AKR1C1 CTSH PKP3 PTPN7 LY96 SHISAL2A JMJD7-PLA2G4B TEX261 DCUN1D3 TXN PPP2R2D AARS1 HYCC2 ZNRD2 CACHD1 SCIN OTOP1 CCNE1 NEK1 ATP9A GPATCH4 MUC17 CA6 PTS AKAP1 PEX14 LHX2 CWC22 MCEE TSNAXIP1 PLEK2 LMAN1L NCAPD2 NFIX CRIP3 NRL LYPLA2 BICRA TTLL1 TRAPPC2L HOXA1 CLEC18B HDAC7 TESK1 THAP11 HOXA6 GTF3A RSPH10B2 PLPP5 PAX2 ZNF486 GABARAPL2 AKAP13 THRAP3 HOXA2 TBCC PRR5 SLC48A1 HDAC3 EEF1D QPCTL RPAIN ATP5MC3 PSG4 CDK11A AKAP8L ENO1 PLXNA2 PGD DIPK1A NF2 KCNB1 SLC14A1 FAP IKZF3 SRF ZNF623 RPAP3 SCN5A PROM2 REEP3 UBE2L3 TGFB1 CNPY1 CDC34 OR13A1 DYRK1B TFCP2L1 FAM174C PRSS38 ACP6 THUMPD1 RAET1G IFI27 SEC14L2 ARHGAP45 XRCC3 CEACAM4 DEK GSDMB ALDH1A2 APOL5 RPL10A CXXC5 CALR PRAME SHC2 GATM MCOLN1 OTOL1 MAPK8IP1 RANBP10 VMA12 VSX1 CYP1A1 PAQR6 SPATS2 TRDMT1 DFFA SLC25A44 ZNF358 CRNKL1 CNST SYCE2 C19orf12 CRLF1 CSF3 CES1 LHFPL5 SH2D2A KIF26A TMEM91 MRPL18 ADAMTS7 OSR2 CRIP1 CALCRL SHANK1 EIF2S1 ANGEL1 SLC17A4 CEACAM21 SLC45A1 TFAP4 SEL1L3 LINGO1 SNF8 LETM2 CA9 SRPK2 GPX7 RFX1 CACNA1G GSS ZNF541 GP2 SLAIN2 SNN SRL PIGH SPSB1 STXBP2 EML2 AKAP8 LIF LEMD3 TRPC4AP EFNB2 SEC14L3 ARHGAP8 SFTPA1 FRK NUDT13 CUBN ANKAR HOXC9 FOXRED1 TESC ELF3 SLC18A2 GCDH CHODL WBP2 LDB3 RGS13 CDC6 BID SEMA4A ZBTB2 NBPF1 AKIRIN2 LRCH1 NOMO1 COL18A1 POP4 PLEKHF1 GLIS2 PIK3CB STUM RGS16 DEFB123 PDIA6 ADSL HIBCH RAB25 CILK1 SH3D19 ENTPD6 THOC5 SLC40A1 SFRP2 CD27 HPCAL4 NTRK1 TMPRSS12 MSI2 OSM GAS6 TUBA1C ARCN1 CLPS IQGAP3 SLC22A7 DEFB121 KLF3 USP6 CENPT KARS1 SLC25A33 APOBEC3C LMNA OTOA ENTPD7 SNX19 MSL1 PCDH12 C16orf86 MBOAT4 ZNF319 MRFAP1 SECISBP2 SCNN1G FANCE ACD IFT20 PSD2 ACAT2 NAA35 WTAP POLR1A LRRC56 TMEM25 SIGLEC16 SETMAR LSM10 RGS3 WDR5 DEXI BAMBI SLC25A11 CLEC14A CHST5 RORA UPF1 HBS1L RPL5 KLK15 MBNL2 ATP13A1 ELOC COMTD1 TMEM121 BNIP3 APOL6 PRCC GPR4 COXFA4L3 FBXO21 HS1BP3 RAD23A PPIL3 MTMR4 OLFML1 EDC4 RMND5B SMARCC1 CALCOCO2 SP2 RCSD1 QRFPR PHOSPHO1 RNF207 ATP5F1D CYP46A1 LIPC NLRP6 OXTR GMIP HNRNPAB GALK1 ITGB4 XYLT2 IFIH1 HOXC4 HACL1 EPN3 OSCP1 TMED10 HOXC6 CKS2 SIGLEC6 HES1 CBR4 DELE1 PEX11G WNT9A SLC44A4 LRATD2 TMEM79 SYT3 TBK1 COMMD9 PTDSS2 NT5DC1 LSM14B CREG1 CPNE6 CIRBP COPZ2 HOXC13 SARM1 SHTN1 RTN2 ASPG YJEFN3 NEDD9 LSAMP REX1BD FCER2 HMGCL ANXA6 POLD1 TNC KCNK7 FAM120B ENPP3 NAALAD2 COL13A1 CPN2 RET OR9K2 CBX1 KDSR ZNF717 NCOA3 MYCBPAP PDE2A RANBP1 PDILT ZBTB25 MORF4L1 PGGHG KLF1 PLPP2 UQCRC2 ENDOU SNRPD2 RNH1 IFT46 TMEM231 SERTAD3 NDUFB8 DCAF15 RUSC2 LYRM1 ZBTB12 CDK5RAP3 PYGB NOM1 SHKBP1 HAS1 GSDMD CNPY3 EHBP1L1 NES HSPA1L JMJD1C GPX4 ATF1 SAXO5 NANOS3 RARA QSOX1 VDR SH3RF1 SLC22A4 SIT1 ALG1L2 PRPH2 CD164 EPN2 VDAC2 RAD51C BRD4 ADGRL1 SCAMP5 CDKN1B WDR7 PACSIN2 ATF2 ZNF76 VTN CIMIP2B TBC1D13 RPL22 RASAL3 STH HSPA2 KCNU1 FREY1 EVX1 FAM180A SPTBN4 ADAM12 ABHD12B ATP5MC1 CFDP1 MICAL3 MAFA CHORDC1 YJU2B RHBDL3 NARS2 GRAP CYP26C1 GGT7 CFLAR RPL7L1 GFUS KCNC3 TPMT PIK3AP1 BMP8B CD1C MIDN CRYBA1 OXCT2 FAM3B APOBEC3D PPP4R4 THBS2 APOBEC3G PEX39 CCNB2 PALM3 TNIP3 ULBP1 ABCC2 ARL17B RASL11A C17orf107 TRIM38 SIGLEC15 ZDHHC8 ZFPM1 GPX3 PDPR TEX10 GNPDA1 SYPL1 H1-1 TCFL5 IGDCC3 SNX11 NUTF2 SLFNL1 DEFB119 SLC17A9 INO80C RAET1E MIPOL1 FABP6 KPTN TMEM273 ATG5 ASF1A ZNF24 NEU1 ACSS2 PANX1 CD1D TMEFF1 TSSK6 LTBP3 RNF215 CASC3 PSMD7
